Paper: PMC8894330
Source: Rummagene, which extracts columns of genes from supplementary tables. Genes are given as human symbols even where the study used another organism, and not in the table's order.

Column: Table_2.xlsx-Sheet1-Supplementary_table_S2_The_top_100_PLODs-correlated_gene
Caption: constructed based on behalf of the STRING tool, as shown in Figure 3A. In **Supplementary Table 2**  Click here for additional data file
Genes (99): AK2, ANXA2, BCL10, BCL2L12, CALD1, CALU, CAPZA1, CASP6, CD164, CD276, CD58, CEP89, CHPF2, CLIC1, COL5A2, COLGALT1, CTSA, DAP, DDOST, ECE1, EDEM2, EHD2, ELK3, FAM114A1, FHL3, FKBP9, FLNA, FNDC3B, FRMD8, FUCA2, GNG5, GPX7, GSTK1, GUSB, HDAC1, HDAC7, HSP90B1, IKBIP, IQGAP1, KDELR1, KDELR2, LAMC1, LATS2, LOXL3, MAGOH, MCUB, MGAT4B, MMP14, MRC2, MSN, MUL1, MYL12A, NUCB1, NUDT19, OSMR, OSTC, P3H1, P4HB, PDIA3, PDIA4, PDIA6, PDPN, PFN1, PGAP6, PHETA2, PHTF1, PIGT, PLOD2, PLOD3, PYGL, RBMS1, RER1, REST, RHOC, RIPK1, RPN2, SDF4, SEC24D, SELENOF, SELENON, SERPINH1, SH3GLB1, SLC30A7, SLC39A1, SP140L, SPATS2L, SYDE1, TAGLN2, TENT5A, TMED9, TMEM214, TMEM50A, TRAM1, TUBA1C, TXLNA, VASP, WDR1, ZDHHC12, ZNF217
